Paper: PMC8545821
Gene lists read by software from the paper's tables and supplementary files (Rummagene). Names were converted to human gene symbols, whatever the organism studied; row order is not kept.

Column: fnut-08-748503.nxml--Unnamed_0
Caption: (TOYOBO) according to the manufacturer's protocols. The sequences of the primers were listed in **Table 1**  Primers used for qRT-PCRMUC2TFF3ZO-1claudin-1occludinTNF-αIL-6GAPDH
Genes (5): GAPDH, IL6, MUC2, TFF3, TJP1
